Paper: PMC7437934
Source: Rummagene, which extracts columns of genes from supplementary tables. Genes are given as human symbols even where the study used another organism, and not in the table's order.

Column: 12920_2020_Article_761.nxml--Gene_symbol
Caption: overlap according to Fisher’s Exact test (p-value = 0.00026). From the 66 shared genes **1**  DEGs found for PD and HGPS, but not for AD or PMCDH8SRP19ARL3DNAJC12RTL8CNEDD8APOOLCCR10RABEPKKCNS3CDH10PTPRNDGKQ
Genes (13): SRP19, DNAJC12, KCNS3, PTPRN, CDH10, RTL8C, ARL3, CDH8, RABEPK, NEDD8, DGKQ, APOOL, CCR10
